Paper: PMC12495841
Source: Rummagene, which extracts columns of genes from supplementary tables. Genes are given as human symbols even where the study used another organism, and not in the table's order.

Column: 41065_2025_Article_566.nxml-Table_1-Genes
Genes (5): STAT3 JAK2 IKBKB IL6 GAPDH
